Paper: PMC4009421
Source: Rummagene, which extracts columns of genes from supplementary tables. Genes are given as human symbols even where the study used another organism, and not in the table's order.

Column: fcimb-04-00050.nxml--Signaling
Caption: were originally named for their capacity to interfere with viral proliferation (Isaacs and Lindemann, **1**)  The interferon familyJAK1TYK2STAT1STAT2JAK2
Genes (5): TYK2, STAT2, JAK2, JAK1, STAT1
